Paper: PMC12090806
Gene lists read by software from the paper's tables and supplementary files (Rummagene). Names were converted to human gene symbols, whatever the organism studied; row order is not kept.

Column: jvi.00004-25.nxml-TABLE_1-Gene
Genes (9): ELF3 TRIM25 TRIM22 TRIM31 MAVS NLRX1 GAPDH TRIM15 TRIM69
